Paper: PMC6468641
Gene lists read by software from the paper's tables and supplementary files (Rummagene). Names were converted to human gene symbols, whatever the organism studied; row order is not kept.

Column: cancers-11-00347.nxml--Gene_Symbol
Caption: A list of the immune genes including Spearman correlation coefficients ≥0.6 are shown in **Table 3**  List of immune genes associated with AP001056.1 expression (r ≥ 0.600, p < 0.001)ENPP2RHOHFCGR2CCR1LCP2TLR10FLT3CTSSSELLCD48SELPLGLY9CXCR4CORO1ACD96ATP8A1ITGAXCYBBCD27GAPTCD4GPR65P2RX1DOCK10IRF4CIITAIL2RGAMICA1CD3G
Genes (31): IKZF3, TLR1, LILRB1, PLCL2, ADA2, CD53, NAIP, ZAP70, VAV1, IKZF1, TBC1D10C, NCKAP1L, IRAG2, LTA, BIN2, ITGAL, BTK, PTPRC, ARHGAP9, PIK3CG, NLRC3, DOCK2, IL16, CD180, APBB1IP, SLAMF1, WAS, DOK3, CD28, TNFSF8, JAK3

Column: cancers-11-00347.nxml--Gene_Symbol_1
Genes (31): ALOX5, LILRA1, CD84, LAX1, IRF8, CD5, LAT, ITGAM, DOCK8, BCL2, LAT2, IL21R, SLAMF6, ITK, CCR4, PREX1, CYSLTR1, FGR, NCF4, BTLA, TLR7, TNFRSF1B, CCR2, PRAM1, SPN, NFAM1, HVCN1, ATP8B4, GPR174, CD79B, PRKCB

Column: cancers-11-00347.nxml--Gene_Symbol_2
Genes (29): SELPLG, IRF4, ATP8A1, CD4, CD3G, P2RX1, GPR65, CD27, FCGR2C, CYBB, RHOH, CIITA, CXCR4, FLT3, CR1, DOCK10, SELL, ENPP2, IL2RG, ITGAX, CD48, CTSS, TLR10, LCP2, LY9, CD96, CORO1A, JAML, GAPT
